Gene lists read by software from the paper's tables and supplementary files (Rummagene). Names were converted to human gene symbols, whatever the organism studied; row order is not kept.

Genes (8): SNAP25, IFNA2, LAMC2, MAP3K13, TNFSF4, CDKN2A, PLA2G3, LAMC1
Column: 1471-2105-7-413.nxml--Unnamed_1
Caption: the genes identified by GO analysis, we analyse their possible involvement in cancer. Tab **8**  Candidate fragile genes in tumoursGLMNCLCA3EVI-5TNFSF4TNFSF18TNRANGPTL1ITGAVFAM3DTHPOADIPOQAHSGBCL6PLGHOXA5HOXA7,9EPOAZGP1PBEF1CAV-1,-2METINFB1IFNE1IFNA1IFNA2SMPD3CKLFCES2NQO1LIFOSMTCN2SEC14L2

Genes (6): GTF2B, IFNA10, MET, POLR2H, NEGR1, SENP2
Column: 1471-2105-7-413.nxml--Unnamed_6

Genes (6): IFNA17, VCAM1, POLR2H, PATJ, SST, DVL3
Column: 1471-2105-7-413.nxml--Unnamed_8

Genes (5): NCKAP1, BCL10, SMPD3, SMAD5, IFNW1
Column: 1471-2105-7-413.nxml--Unnamed_12

Genes (29): TNFSF4, CKLF, OSM, ANGPTL1, CES2, IFNA1, PLG, TCN2, NQO1, BCL6, SEC14L2, IFNE, SMPD3, GLMN, EPO, HOXA5, NAMPT, THPO, ITGAV, MET, LIF, ADIPOQ, TNR, IFNA2, EVI5, FAM3D, AHSG, AZGP1, TNFSF18
Column: 1471-2105-7-413.nxml--Hugo_ids

Paper: PMC1601973
